Paper: PMC7970132
Source: Rummagene, which extracts columns of genes from supplementary tables. Genes are given as human symbols even where the study used another organism, and not in the table's order.

Column: main.nxml--Unnamed_0
Caption: podcasting activities were insufficient towards promoting students' academic performance. The result is summarised in **Table 3**  The level of performance expectancy. Source: Adu (2020, p.115)Performance ExpectancyPFM2PFM3PFM4PFM5PFM6PFM8Mean
Genes (5): PRDM11 PRDM5 PRDM7 PRDM8 PRDM9
